Paper: PMC12124543
Source: Rummagene, which extracts columns of genes from supplementary tables. Genes are given as human symbols even where the study used another organism, and not in the table's order.

Column: pone.0324917.s010.xlsx-Feuil1-Unnamed_1
Genes (20): HNRNPUL1 KRT18 MALSU1 LMNB1 EP400 RPL39 KIFC3 ERVK3-1 KCTD10 KIAA1549L EFCAB14 NPM1 EVPL TRIM23 CASP8AP2 KCTD11 MIF4GD DGKD KRT8 VIM
